Source: Rummagene, which extracts columns of genes from supplementary tables. Genes are given as human symbols even where the study used another organism, and not in the table's order.

Genes (13): ELK1 ELF3 STAT2 IRF1 CEBPA CEBPD IRF2 CEBPB ETV4 SPIB IRF4 IRF8 EHF
Column: NIHMS2128474-supplement-Supplemental_figures_and_methods.pdf-4-CEBPB_CEBPA

Paper: PMC12755217
